Gene lists read by software from the paper's tables and supplementary files (Rummagene). Names were converted to human gene symbols, whatever the organism studied; row order is not kept.

Genes (23): ABCA1, ABCA2, ABCA3, ABCA7, ABCB1, ABCB10, ABCB6, ABCB7, ABCB9, ABCC10, ABCC3, ABCC4, ABCC5, ABCC6, ABCC8, ABCD1, ABCD3, ABCE1, ABCF1, ABCF2, ABCF3, ABCG1, ABCG4
Column: bjc2016203x5.xls-Sheet1-GENE
Caption: Click here for additional data file

Paper: PMC4985349
